Gene lists read by software from the paper's tables and supplementary files (Rummagene). Names were converted to human gene symbols, whatever the organism studied; row order is not kept.

Genes (1653): A2ML1, AARS2, ABCA13, ABCA3, ABCA7, ABCA9, ABCB1, ABCB11, ABCC1, ABCC11, ABCC2, ABCC6, ABCC9, ABHD6, ACACB, ACAD10, ACADVL, ACAN, ACIN1, ACOT6, ACP2, ACSBG1, ACTA1, ACTBL2, ADA2, ADAM11, ADAM22, ADAM30, ADAMTS10, ADAMTS12, ADAMTS14, ADAMTS2, ADAMTS4, ADAMTS6, ADAMTSL1, ADAMTSL3, ADCY2, ADCY8, ADGRD1, ADGRG6, ADGRL2, ADGRV1, ADNP2, AFF1, AFF2, AFMID, AFTPH, AGBL1, AGL, AGO2, AGO3, AGPAT3, AHCY, AHNAK, AHRR, AIMP2, AKAP12, AKAP13, AKAP6, AKAP8L, AKAP9, ALAD, ALDH1A2, ALDH1B1, ALDH2, ALDOA, ALG13, ALK, ALKBH1, ALMS1, ALOX15, ALPK2, ALS2, ALS2CL, ALX4, AMPD1, AMPD2, ANK1, ANK2, ANKHD1, ANKRD11, ANKRD12, ANKRD22, ANKRD28, ANKRD44, ANKRD53, ANKS1A, ANLN, ANXA4, ANXA9, AOC1, AP1B1, AP1G1, AP1G2, AP1M2, AP3D1, APBA2, APC, APC2, API5, APLP1, APMAP, APOB, APOBR, APPL1, AQR, ARAP2, ARFGEF2, ARFGEF3, ARHGAP12, ARHGAP21, ARHGAP22, ARHGAP23, ARHGAP29, ARHGAP31, ARHGAP32, ARHGAP35, ARHGEF16, ARHGEF26, ARID1A, ARID1B, ARID4A, ARID4B, ARMCX4, ARSJ, ASB10, ASH1L, ASIC3, ASPSCR1, ASXL2, ASXL3, ATAD2, ATAD5, ATF6, ATG2B, ATG9A, ATL3, ATM, ATOSA, ATP11B, ATP13A3, ATP13A5, ATP1B1, ATP2A1, ATP2B1, ATP2B3, ATP5F1B, ATP6V0A1, ATP8B2, ATP8B4, ATRX, ATXN7L1, AXIN1, B4GALNT3, B4GALT3, BAIAP2, BAZ1B, BBS9, BCAR1, BCL11A, BCL9, BCL9L, BCORL1, BDP1, BEST1, BFSP1, BICRA, BIRC6, BLM, BLTP1, BLTP2, BLTP3B, BOD1L1, BORCS7, BPTF, BRAF, BRAP, BRCA1, BRCA2, BRD10, BRD8, BRPF1, BRPF3, BRSK1, BRSK2, BSDC1, BSN, BTBD8, BUB1, BUB3, C12orf56, C14orf93, C2, C2CD3, C2CD5, C2orf78, C4orf54, C5, C9orf78, CA5A, CABIN1, CABLES1, CACNA1B, CACNA1E, CACNA1F, CACNA1G, CACNA1I, CACNB1, CADPS2, CALD1, CAMK2A, CAMLG, CAMSAP1, CAMTA1, CAPN1, CAPN11, CAPN15, CARD11, CARMIL1, CARMIL3, CASKIN1, CASP6, CASP8AP2, CAST, CATIP, CC2D1A, CC2D2A, CCAR1, CCDC110, CCDC158, CCDC175, CCDC18, CCDC181, CCDC30, CCDC32, CCDC33, CCDC34, CCDC81, CCDC85A, CCDC9, CCHCR1, CCN2, CCNF, CDC14B, CDC40, CDC42BPB, CDC6, CDCA2, CDCA8, CDH11, CDH13, CDH23, CDH24, CDHR2, CDK11B, CDK12, CECR2, CELSR2, CELSR3, CEP120, CEP135, CEP170, CEP250, CEP290, CEP295, CFAP46, CFAP65, CFAP91, CFB, CFH, CHD1, CHD7, CHD9, CHFR, CHI3L1, CHRNA5, CHRNB1, CHRNB2, CHRNE, CHST15, CHTF18, CIAO3, CIT, CLASP2, CLCN2, CLEC16A, CLIC2, CLIP3, CLK1, CLNK, CLPTM1, CLSPN, CLUH, CNKSR2, CNKSR3, CNN2, CNOT1, CNTLN, COL11A2, COL12A1, COL13A1, COL16A1, COL18A1, COL1A1, COL1A2, COL20A1, COL22A1, COL27A1, COL28A1, COL2A1, COL3A1, COL4A3, COL4A4, COL4A5, COL5A1, COL5A3, COL6A5, COL6A6, COL7A1, COL8A1, COL8A2, COL9A2, COLEC11, COLEC12, COPB2, CP, CPAP, CPB1, CPD, CPE, CPLANE1, CPNE8, CPPED1, CRACD, CRACDL, CRAMP1, CREB5, CREBBP, CREBRF, CREM, CRISP3, CRISPLD1, CRYBG1, CRYBG3, CSGALNACT2, CSMD1, CSMD2, CSMD3, CSTF2, CTIF, CTNND2, CTRB2, CTSZ, CTTNBP2, CUBN, CUL2, CUL7, CUL9, CWF19L2, CYLC1, CYP1A2, CYP7A1, DAB2, DAB2IP, DAG1, DARS1, DAZAP1, DBNL, DCAF1, DCAF5, DCDC1, DCTN1, DDAH1, DDR1, DDX10, DDX17, DDX39B, DDX52, DDX54, DDX60, DELE1, DENND1A, DENND2A, DENND4A, DENND4C, DENND5B, DGAT1, DGKH, DGKI, DGKZ, DHRS3, DHX16, DHX34, DHX38, DHX8, DHX9, DIAPH2, DIDO1, DIP2C, DIS3, DIS3L2, DLEC1, DLG5, DLGAP2, DLGAP3, DLGAP4, DLK2, DMD, DMP1, DMXL2, DNAH1, DNAH12, DNAH17, DNAH2, DNAH3, DNAH5, DNAH7, DNAH8, DNAJC5, DNAJC7, DNMT1, DOCK7, DOT1L, DPP6, DPYD, DRC11L, DSC3, DSCAML1, DSP, DST, DTHD1, DUOX2, DUSP10, DUSP12, DYNC1I2, DYRK2, DZIP1, DZIP3, EAF2, ECE2, EDIL3, EDRF1, EEF2, EFHB, EFHC2, EFL1, EFR3A, EFR3B, EGFL6, EGFR, EGLN2, EGR1, EHBP1, EHBP1L1, EHMT1, EHMT2, EIF3I, EIF4G1, EIF4G3, ELAC2, ELAVL3, ELL, ELN, ELOC, ELOVL1, ELP1, ELP2, ELP4, EMB, EML5, EML6, ENAM, ENO3, ENOX1, EP400, EPB41L1, EPB41L3, EPB41L4A, EPG5, EPHA1, EPHB6, EPRS1, EPS15, EPS15L1, ERBB4, ERCC3, ERCC4, ERG, ESPL1, ETV4, EVI5, EVL, EWSR1, EXOSC7, F11, F8, FA2H, FAM107B, FAM135A, FAM135B, FAM186B, FAM216A, FAM3C, FASTKD2, FAT1, FAT2, FAT3, FAT4, FBN1, FBN2, FBXO34, FBXO38, FCHSD2, FCRLA, FCSK, FECH, FEM1B, FER1L5, FER1L6, FERMT3, FGD1, FGD5, FGGY, FHAD1, FHDC1, FHIP2A, FIGNL1, FIRRM, FKBP9, FLNA, FLNB, FLNC, FNBP1L, FNDC1, FNDC3B, FOS, FOXA3, FOXO6, FRAS1, FREM2, FRMD8, FRMPD3, FRY, FRYL, FSIP2, FTL, FYRD1, FZD6, GABRB1, GAD1, GAK, GALNT12, GAN, GARRE1, GASK1B, GBF1, GCC2, GCN1, GCNT3, GCNT4, GDF6, GEMIN4, GEMIN5, GEMIN7, GEN1, GFI1, GFI1B, GFPT2, GFRA3, GHITM, GIPC1, GLDN, GLE1, GLI3, GLIPR1, GLRB, GMEB1, GNL1, GNPTAB, GNS, GOLGA1, GOLGA5, GON4L, GORAB, GOT1L1, GOT2, GPBP1L1, GPHN, GPM6B, GPNMB, GPRASP3, GPRIN3, GPS1, GRAMD2B, GRHL3, GRIK2, GRIK3, GRIN3A, GRM6, GRM7, GSE1, GSK3A, GSPT2, GSTT4, GTF3C3, GUCY2D, H6PD, HACL1, HCFC1, HCN3, HDAC1, HDAC5, HDGFL2, HDX, HEATR4, HEBP1, HECTD4, HECW1, HECW2, HELQ, HELZ, HELZ2, HERC1, HERC2, HEY2, HIP1R, HIVEP1, HIVEP3, HJURP, HK1, HK2, HMCN1, HMGCS1, HNRNPU, HSH2D, HSPA4, HSPD1, HTR2A, HUNK, HUWE1, HYAL1, HYDIN, HYOU1, ICOSLG, IFNAR2, IFT140, IFT88, IGF2R, IGFN1, IGSF10, IL13RA1, IL17REL, IL1B, IL27, IL27RA, ILDR2, ILF3, INF2, ING1, INO80, INPP1, INSYN2B, INTS3, INTS5, INTS6, INTS6L, IPO8, IPO9, IQGAP1, IQGAP2, IQSEC1, IQSEC2, IQSEC3, IRF2BP2, IRF2BPL, IRF5, IRF6, ITCH, ITGA4, ITGA7, ITGAM, ITGB5, ITIH3, ITIH6, ITPR1, ITPRID1, JDP2, JPH1, KANSL1L, KAT2A, KAT6B, KBTBD8, KCNH7, KCNK10, KCNK13, KCNN2, KCNS2, KCP, KCTD19, KDM3A, KDM3B, KDM5A, KDM7A, KHNYN, KHSRP, KIAA0232, KIAA0408, KIAA0513, KIAA1210, KIF11, KIF13A, KIF19, KIF20A, KIF26A, KIF26B, KIF2B, KIF9, KLC2, KLF4, KLHL1, KLHL12, KLHL13, KLHL9, KMT2A, KMT2B, KMT2C, KMT2D, KMT2E, KMT5B, KNDC1, KNL1, KRIT1, KRT1, KRT10, KRT14, KRT15, KRT18, KRT2, KRT20, KRT24, KRT26, KRT27, KRT3, KRT35, KRT5, KRT73, KRT74, KRT75, KRT77, KRT8, KRT84, KTN1, LAMA3, LAMB2, LARP1, LARP1B, LATS1, LCORL, LEMD2, LENG8, LEO1, LIFR, LIMCH1, LIN52, LINGO1, LIPN, LMO7, LMTK1, LMTK2, LOXHD1, LPAR3, LPCAT1, LPIN2, LPO, LRBA, LRFN4, LRGUK, LRIG3, LRIT2, LRMDA, LRP1, LRP11, LRP12, LRP2, LRP4, LRP8, LRPPRC, LRRC2, LRRC43, LRRC66, LRRC70, LRRC8D, LRRC9, LRRIQ1, LRRK2, LRTM3, LSM5, LTBP1, LTBP3, LUZP1, LYAR, LYST, LZTR1, MACF1, MALT1, MAMLD1, MAN2A1, MAP10, MAP2K6, MAP3K19, MAP3K3, MAP3K5, MAP4K3, MAP7D1, MAP7D3, MAPK14, MAPK4, MAPK8IP3, MARCHF7, MAST4, MBD2, MBTD1, MCC, MCF2, MCM3AP, MCM6, MCM7, MCPH1, MDC1, MDGA1, MDN1, MECOM, MED1, MED13L, MED14, MED16, MED24, MEFV, MEGF10, MEGF11, MEI1, MEIOSIN, MEN1, MERTK, METTL27, MFAP1, MFAP3, MFN2, MFSD6, MGA, MGAM, MGAM2, MGAT5B, MGRN1, MIA2, MICAL1, MICAL2, MICAL3, MICALL1, MICOS13, MIDEAS, MINDY3, MINPP1, MIS18BP1, MKI67, MKLN1, MLF1, MLIP, MLLT6, MLX, MLXIPL, MN1, MNMIP1, MON2, MOSPD2, MPC1, MPDZ, MPZL2, MROH2A, MRPL41, MSMP, MTBP, MTCL1, MTCL2, MTIF2, MTMR2, MTOR, MTR, MTREX, MTSS1, MTTP, MUC5B, MUC6, MYBPC2, MYCBP2, MYH11, MYH13, MYH14, MYH15, MYH3, MYH7B, MYH9, MYLK, MYO1C, MYO3A, MYO3B, MYO5B, MYO5C, MYO6, MYO9A, MYORG, MYOZ2, MYT1L, NAA25, NAE1, NASP, NAV1, NAV2, NAV3, NBEA, NCAPD2, NCAPG, NCAPH, NCKAP1, NCKAP5, NCOA1, NCOA3, NCOA7, NCOR1, NCOR2, NCSTN, NDNF, NDOR1, NDRG3, NDUFA13, NDUFS1, NEB, NEDD4L, NEK1, NEK6, NEK9, NEXMIF, NF1, NF2, NFAT5, NFATC3, NFKB1, NFKB2, NFKBIL1, NFX1, NGEF, NHS, NID2, NIPBL, NKD2, NLRP13, NME7, NMT2, NODAL, NOL10, NOL4L, NOL6, NOP58, NOP9, NOS1, NOS1AP, NOS2, NOTCH1, NOTCH3, NOTCH4, NPTX2, NR0B1, NR1H4, NRAP, NRCAM, NSD1, NSUN2, NSUN3, NT5C3B, NT5DC2, NTAQ1, NTNG1, NTS, NUDT22, NUMA1, NUP133, NUP153, NUP210L, NUP214, NUP35, NUP98, NYAP1, NYAP2, NYNRIN, OBSL1, ODAD4, ODR4, OFD1, OGDH, OGDHL, OLFML2A, OLR1, OR13C8, OR6C65, OR6V1, ORC1, ORC2, ORC4, OSBP, OSMR, OTC, OTOF, OTUB1, OTUD4, OTUD5, OTUD7B, PAF1, PAFAH1B1, PALLD, PALM2AKAP2, PALM3, PALMD, PANK3, PARP14, PARP2, PAWR, PBRM1, PCDH1, PCDH12, PCDH15, PCDH8, PCDH9, PCDHA1, PCDHA11, PCDHB1, PCDHGB1, PCDHGB7, PCLO, PCNT, PCNX2, PCNX3, PCNX4, PCP2, PCSK1, PDCD11, PDCD2L, PDE4A, PDE6A, PDE6B, PDHA1, PDHA2, PDIA4, PDS5B, PDSS1, PDZD2, PER3, PERM1, PFKFB2, PGM2, PHACTR1, PHF14, PHF3, PHIP, PHLDB2, PHRF1, PI4KA, PI4KB, PIEZO1, PIGZ, PIK3AP1, PIK3C3, PIK3CA, PIK3CD, PIKFYVE, PITPNM1, PITPNM3, PKHD1L1, PLA2G1B, PLA2R1, PLCB2, PLCD3, PLCE1, PLCG1, PLCL1, PLD2, PLEC, PLEKHA1, PLEKHA2, PLOD2, PLPPR4, PLXNB3, PMFBP1, PML, PMS1, PNPT1, POGK, POLA1, POLE, POLG, POLH, POLQ, POLR1B, POLR1G, POLR2A, POM121C, POMGNT1, POMGNT2, PPARG, PPEF2, PPFIBP2, PPIP5K1, PPM1G, PPP1R12A, PPP1R13B, PPP1R15A, PPP1R21, PPP1R27, PPP4R3B, PPP6C, PPP6R3, PPWD1, PRDM11, PRDM13, PRDM16, PRDM8, PRKCZ, PRKDC, PRPSAP2, PRR12, PRR14, PRR14L, PRRC2B, PRX, PSAP, PSD3, PSMB7, PSMD2, PSMD7, PSTPIP1, PTDSS2, PTGS1, PTH1R, PTPN13, PTPN20, PTPN3, PTPN9, PTPRC, PTPRF, PTPRG, PTPRH, PTPRM, PTPRQ, PTPRU, PTPRZ1, PUF60, PWWP3B, PYROXD1, PZP, QRICH2, QRSL1, RAB11FIP1, RAB11FIP3, RAB11FIP5, RAB1A, RAB44, RABGAP1, RAD54B, RAI1, RAI14, RALGAPA2, RALGAPB, RALGPS2, RANBP2, RAP1GAP, RAPGEF6, RAPH1, RARA, RASA3, RASA4B, RASAL2, RASIP1, RBBP8NL, RBM12B, RBM15, RBM20, RBM38, RBM42, RBM5, RBMS3, RBPJL, RC3H1, RCC2, RDH10, RECK, RELCH, RELL1, REPS1, REPS2, REST, REV3L, RFC1, RFX3, RFX7, RFXANK, RGS12, RHOBTB2, RHOF, RHOQ, RHOT2, RIC1, RIF1, RIMBP2, RIPOR2, RNF169, RNF186, RNF2, RNF213, RO60, ROBO1, ROCK2, RPGRIP1L, RPP25, RPS2, RPTN, RPTOR, RREB1, RRP12, RSF1, RSPH6A, RYR1, RYR2, RYR3, SACK1B, SACK1H, SACS, SALL1, SALL3, SAMD4B, SAP130, SATB1, SAXO2, SCAF11, SCAF4, SCAMP1, SCAPER, SCARF1, SCFD2, SCIN, SCML2, SCN11A, SCN3A, SCN4A, SCN5A, SCN7A, SCN9A, SCTR, SCYL1, SCYL2, SDE2, SEC16A, SEC16B, SEC23A, SEC23IP, SEC24B, SEC31A, SEC31B, SELP, SEMA4A, SEMA6A, SEMA6D, SENP1, SENP5, SERPINA7, SERPINF1, SETD1B, SETD2, SETDB1, SEZ6L, SF3A1, SF3A3, SF3B1, SF3B2, SF3B3, SFXN5, SH2D3C, SH3PXD2B, SHCBP1, SHCBP1L, SHISAL1, SHROOM4, SIN3B, SIPA1, SIPA1L1, SIPA1L2, SKIC3, SLA2, SLAIN1, SLC12A5, SLC12A6, SLC13A3, SLC1A3, SLC22A23, SLC25A10, SLC25A51, SLC27A6, SLC35A2, SLC37A4, SLC38A11, SLC4A3, SLC5A4, SLC6A2, SLC7A4, SLC8A1, SLC9A1, SLC9A2, SLC9B2, SLITRK3, SLMAP, SLTM, SLU7, SMARCA2, SMARCA5, SMARCAD1, SMARCC2, SMC1A, SMC2, SMC4, SMG9, SMOC1, SMPD4, SMYD3, SNRK, SNRNP70, SNTB1, SNX19, SNX29, SOCS6, SORBS1, SORBS2, SORCS3, SOWAHB, SOX13, SOX6, SP9, SPAG17, SPARCL1, SPATA20, SPATA21, SPATA31H1, SPATC1L, SPATS2L, SPEM3, SPEN, SPESP1, SPG11, SPIDR, SPIN4, SPINT1, SPP1, SPPL2A, SPTA1, SPTAN1, SPTB, SPTBN2, SPTY2D1, SRBD1, SRCIN1, SRGAP1, SRGAP3, SRP68, SRP72, SRRM4, SSBP3, SSH2, SSH3, ST13, ST3GAL5, ST6GALNAC4, ST7, STAB1, STAB2, STAM, STARD9, STAT1, STAT2, STAT3, STIP1, STK10, STK26, STK32A, STK4, STX1A, STYXL1, SUCLA2, SUCLG2, SULF2, SULT1C4, SUOX, SUPT16H, SUPT6H, SVEP1, SYDE2, SYNE2, SYNGAP1, SYT6, SYTL2, SZT2, TACC2, TAF2, TAGLN3, TANC1, TAP2, TARBP1, TASOR, TASOR2, TBC1D1, TBX1, TCEA2, TCERG1L, TCOF1, TCP11L1, TDRD3, TDRD5, TDRD6, TEK, TENM1, TENM2, TENM3, TENM4, TET2, TEX13A, TEX13B, TEX15, TF, TFAP2C, TFDP1, TFIP11, TG, TGM1, TGM7, TH, THRA, THRB, THSD7A, THUMPD3, TINAG, TINF2, TJP1, TLE6, TLN1, TMC1, TMED2, TMEM132D, TMEM165, TMEM231, TMEM59L, TMEM63B, TMEM8B, TMPRSS11B, TNC, TNK2, TNRC6A, TNRC6B, TNRC6C, TOGARAM1, TOP2A, TOP2B, TOP3B, TOPORS, TP53BP2, TPO, TPR, TRAF2, TRAF3IP2, TRAK1, TRANK1, TRAPPC10, TRAPPC12, TRIM32, TRIM36, TRIM52, TRIM67, TRIP11, TRPA1, TRPC3, TRPC7, TRPM7, TRPS1, TRRAP, TSEN2, TSGA10, TSHZ3, TSLIG3A, TSPAN10, TSPAN2, TTBK2, TTC17, TTC3, TTK, TTLL11, TTLL6, TTLL7, TUBGCP4, TUBGCP5, TYMS, UACA, UBA1, UBE2Z, UBE3A, UBE3C, UBE4B, UBR2, UBR4, UHRF1, UNC45B, UNC80, UPP1, UPRT, USF3, USH2A, USO1, USP10, USP11, USP16, USP19, USP24, USP28, USP29, USP32, USP34, USP37, USP47, USP48, USP5, USP53, USP54, USP9X, UTP14A, UTP15, UTRN, VARS1, VAV1, VCAN, VLDLR, VPS13A, VPS13B, VPS13C, VPS13D, VPS35L, VPS8, VRTN, VWDE, VWF, WAPL, WDR19, WDR33, WDR4, WDR47, WDR62, WDR7, WDR74, WDR76, WDR90, WDR97, WIPI1, WIPI2, WNK2, WNK3, WRN, WWP1, WWP2, XDH, XIRP2, XKR6, XKR7, XPNPEP3, XPO1, XPO5, XPR1, YARS1, YARS2, YLPM1, YPEL4, YWHAB, ZBED5, ZBTB18, ZBTB34, ZBTB4, ZBTB49, ZBTB7A, ZBTB7C, ZC3H11A, ZC3H12B, ZC3H12D, ZC3H14, ZC3H7B, ZDHHC17, ZEB2, ZFAT, ZFC3H1, ZFHX2, ZFHX4, ZFP62, ZFP64, ZFPM2, ZFTA, ZFYVE26, ZFYVE9, ZHX1, ZIC3, ZIC5, ZKSCAN1, ZMYM4, ZMYND15, ZNF106, ZNF148, ZNF197, ZNF213, ZNF227, ZNF235, ZNF236, ZNF24, ZNF263, ZNF282, ZNF329, ZNF335, ZNF383, ZNF407, ZNF432, ZNF436, ZNF438, ZNF445, ZNF45, ZNF454, ZNF462, ZNF469, ZNF518B, ZNF532, ZNF546, ZNF608, ZNF609, ZNF653, ZNF697, ZNF7, ZNF71, ZNF710, ZNF768, ZNF782, ZNF821, ZNF84, ZNFX1, ZSCAN20, ZSWIM8
Column: pone.0218374.s002.xlsx-Crude_trypsin-Gene_Name
Caption: Sigma IX-S fraction with TPCK[7]. A complete list of identified proteins is presented in **S1 Table**  List of proteins identified in each trypsin preparation: Crude Sigma IX-S, enhanced (methylated) Sigma IX-S and PSG (Promega sequencing grade).(XLSX)  Click here for additional data file

Genes (1436): AARS1, AASS, ABAT, ABCA12, ABCA13, ABCA4, ABCA7, ABCC1, ABHD16A, ABL1, ACAD10, ACAD11, ACADSB, ACAP2, ACBD5, ACE2, ADAM17, ADAM7, ADAMTS12, ADAMTS20, ADAMTS9, ADAMTSL4, ADAP1, ADAR, ADARB1, ADCY5, ADCY9, ADGRA3, ADGRB2, ADGRD1, ADGRL1, ADGRL4, ADNP, ADNP2, ADRA1B, AFAP1L2, AFF2, AFF4, AFM, AHDC1, AHI1, AIF1L, AKAP13, AKAP3, AKAP4, AKAP8L, AKAP9, AKR1A1, ALG2, ALG9, ALMS1, ALPK2, ALPK3, ALS2, AMER2, AMPD1, ANK2, ANK3, ANKIB1, ANKRD11, ANKRD27, ANKRD50, ANKUB1, ANLN, ANO3, ANXA13, ANXA4, ANXA6, AP1B1, APMAP, APOB, APOBR, AQP8, ARAP2, ARFGEF1, ARHGAP12, ARHGAP28, ARHGAP30, ARHGAP32, ARHGAP35, ARHGAP44, ARHGAP5, ARHGEF18, ARHGEF38, ARHGEF5, ARID1A, ARID4A, ARID5B, ARL6IP4, ARMCX4, ARMH2, ARRDC3, ARSJ, ASB3, ASCC3, ASGR1, ASH1L, ASH2L, ASL, ASPHD2, ASTN1, ASXL2, ATAD2, ATAD5, ATF6B, ATG4C, ATM, ATP10A, ATP13A1, ATP13A3, ATP13A4, ATRN, ATRX, AUTS2, BAAT, BAHCC1, BANK1, BAZ1B, BAZ2A, BBS1, BBS10, BCAR1, BCAS1, BCL6, BCL9, BCL9L, BDP1, BHLHE40, BICC1, BIRC6, BLTP1, BLTP2, BLTP3B, BMPER, BOD1L1, BPTF, BRCA2, BRD1, BRD10, BRIP1, BRPF1, BRPF3, BSN, BTBD8, BTK, BYSL, C17orf78, C1orf122, C1orf198, C1orf87, C2CD2L, C2CD3, C3, C7, CACNA1B, CACNA1C, CACNA1D, CACNA1E, CACNA1G, CACNA1H, CACNA2D1, CACNA2D3, CACNA2D4, CACNB1, CADPS, CAGE1, CALHM3, CAMSAP3, CAPN14, CAPN7, CAPRIN2, CAPZB, CARD6, CARMIL1, CARS1, CASP8AP2, CATSPERE, CBL, CC2D1A, CC2D2A, CCAR1, CCDC110, CCDC14, CCDC18, CCDC181, CCDC187, CCDC39, CCDC60, CCDC71, CCDC73, CCDC93, CCNB1, CCNB3, CCNH, CCP110, CCRL2, CCT2, CD109, CD22, CD5L, CDC14B, CDC27, CDC37, CDC42BPB, CDH10, CDH23, CDH7, CDKL5, CDON, CDSN, CEBPE, CENPE, CENPF, CEP162, CEP170, CEP295, CEP350, CEP85, CFAP100, CFAP210, CFAP251, CFAP46, CHD1L, CHD2, CHD4, CHD5, CHD6, CHD7, CHD9, CHGA, CHL1, CHMP4C, CHST13, CHST8, CIMAP1A, CIMAP2, CIT, CKAP5, CKM, CLCN1, CLDN1, CLINT1, CLIP1, CLPTM1, CLSPN, CLSTN2, CLUH, CNBP, CNNM4, CNOT1, CNOT12, CNOT3, CNOT7, CNTN2, CNTNAP2, CNTRL, COBLL1, COG4, COL16A1, COL17A1, COL20A1, COL27A1, COL2A1, COL3A1, COL4A2, COL4A4, COL4A5, COL6A5, COL7A1, COL8A2, COLGALT1, COMP, COQ6, CPB1, CPLX1, CPSF1, CRACD, CRACDL, CREBRF, CRIM1, CRYBG1, CSMD1, CSMD2, CSMD3, CSPG4, CSPP1, CSRP2, CTDP1, CTNNA1, CTNND2, CTRB2, CTTNBP2, CTU2, CUL4B, CUX1, CWF19L2, CYB5R3, CYLC1, CYP17A1, CYP8B1, DAAM1, DAB2, DAPK1, DCAF1, DCAF17, DCAF5, DCC, DCHS1, DCPS, DCTN1, DDI2, DDN, DDR2, DDX4, DDX51, DEAF1, DEF8, DENND1C, DENND2C, DENND3, DEPDC5, DGKH, DGKI, DGKZ, DHX35, DHX37, DHX58, DIDO1, DIRAS2, DISP1, DISP2, DKK3, DLC1, DLGAP5, DLL4, DMC1, DMD, DMRT1, DNAAF9, DNAH1, DNAH10, DNAH11, DNAH2, DNAH3, DNAH5, DNAH7, DNAH8, DNAH9, DNAI3, DNAJB6, DNM1L, DNMBP, DNMT1, DNMT3A, DNMT3B, DOCK3, DOCK7, DOCK9, DOK6, DPEP3, DPP9, DPYSL2, DRP2, DSC1, DSCAML1, DSE, DSG1, DSG2, DSP, DST, DSTYK, DTX3L, DUOX1, DUSP1, DYNC1H1, DYNC1I1, EBF3, ECE1, EEF1G, EEFSEC, EFCAB5, EFNA5, EHMT1, EHMT2, EIF2A, EIF2AK3, EIF2B1, EIF4A1, EIF4A2, EIF4ENIF1, EIF4G2, EIF4G3, ELAC2, ELAPOR1, ELMO2, ELP1, EMC1, EMD, EMILIN2, ENO1, ENO3, ENPP1, EP300, EP400, EPB41L3, EPB41L4A, EPC1, EPG5, EPHA10, EPHB3, EPS15, EPS15L1, ERC1, ERCC6L2, ERI1, ERLEC1, ERN1, ESCO1, ESYT1, ETV5, EVPL, EXOC6B, EXOSC5, EYA4, EZH2, F13A1, F8, FABP5, FAM135A, FAM149A, FAM149B1, FAM181B, FAM193B, FAM227B, FAM234B, FAM241A, FAN1, FANCB, FASN, FASTK, FAT1, FAT2, FAT3, FBLN1, FBN1, FBN2, FBXO24, FBXO25, FBXO38, FBXW10B, FCGBP, FDPS, FER1L6, FEZF1, FGD5, FGD6, FGFR2, FHOD3, FILIP1L, FKBP14, FLI1, FLNA, FLNB, FLT1, FMNL1, FMO3, FNBP4, FNIP1, FOLR1, FOXA2, FOXF1, FOXJ3, FRAS1, FREM2, FRMPD3, FRY, FSIP2, FTSJ3, FYB2, FZD4, G2E3, GAB1, GAB3, GAK, GALNT1, GALNT2, GANAB, GAPVD1, GART, GAS6, GATA3, GATA4, GATA6, GBF1, GCNT3, GDF10, GDF5, GEN1, GFRAL, GGN, GHITM, GIGYF2, GIT1, GLCCI1, GLDC, GLI1, GLI2, GLI3, GLRA3, GLS, GMIP, GMPS, GNL3L, GNPTAB, GOLGA4, GOLGB1, GOLM1, GON4L, GP2, GPATCH4, GPC3, GPNMB, GPR179, GPRASP1, GPRASP2, GPRIN1, GPRIN3, GRAMD1C, GRHL1, GRIP1, GRIP2, GRIPAP1, GRK1, GRM8, GSN, GTF2F1, GTF2H1, GTF3C3, GUCY1B1, GUCY2C, GUCY2D, GUCY2F, H1-8, H2BC1, HASPIN, HAUS7, HDAC5, HECTD3, HECW2, HEMGN, HERC1, HERC2, HERC5, HERC6, HFM1, HGFAC, HIP1R, HIPK1, HIVEP2, HIVEP3, HK2, HKDC1, HMCN1, HMCN2, HMGCR, HMX2, HNRNPA1, HNRNPM, HNRNPU, HOXB1, HPN, HRH2, HS3ST2, HSP90AB1, HSPA12B, HSPA9, HTRA4, HUWE1, IDO1, IDS, IFI44, IFIT3, IFT172, IGF1R, IGF2R, IGFBP5, IGFN1, IGHMBP2, IKBKB, IL1RAP, IL6ST, ILF3, INPP4A, INPP5D, INPP5F, INPPL1, INSRR, INTS2, INTS4, INTS7, IPO8, IRS1, IRS4, IRX2, ITGA2, ITGA6, ITGA8, ITGA9, ITGAM, ITPR1, ITPR2, ITPR3, JAG1, JAK1, JAK2, JARID2, JMJD1C, JPH1, KALRN, KANSL1, KAT2A, KAT6B, KATNAL2, KATNIP, KBTBD7, KCNC2, KCNH3, KCNH5, KCNMB3, KCP, KDM2B, KDM3A, KIAA0319, KIAA0408, KIAA0586, KIAA1217, KIAA1549, KIAA1549L, KIAA1614, KIAA2012, KICS2, KIDINS220, KIF13A, KIF13B, KIF14, KIF20A, KIF21A, KIF21B, KIF23, KIF26B, KIF27, KLF5, KLHL1, KLHL12, KLHL13, KLHL35, KLHL5, KLK15, KMT2A, KMT2B, KMT2D, KMT5A, KNDC1, KNTC1, KRT1, KRT10, KRT14, KRT15, KRT18, KRT2, KRT24, KRT39, KRT4, KRT5, KRT7, KRT71, KRT73, KRT75, KRT77, KRT78, KRT79, KSR1, L1CAM, LAD1, LAMA3, LAMA4, LAMB1, LANCL2, LARS2, LDLRAD3, LENG8, LGALSL, LHX8, LIAS, LIMA1, LIN52, LIPM, LMF2, LMO7, LMTK2, LNPEP, LOXHD1, LOXL3, LPCAT2, LPIN2, LRBA, LRFN4, LRP1, LRP2, LRP4, LRP5, LRP8, LRRC40, LRRC56, LRRIQ1, LRRK1, LRRTM2, LSG1, LTBP3, LY75, LYST, MACF1, MAEA, MAGED1, MALRD1, MALT1, MAML2, MAN2B1, MAP1A, MAP1B, MAP3K10, MAP3K11, MAP3K19, MAP3K21, MAP4K1, MAP4K5, MAPK15, MARK1, MARK3, MAT2A, MATN4, MBD1, MBD5, MBD6, MCF2, MCTP2, MDC1, MDN1, ME2, MEAK7, MED8, MEFV, MEGF8, MEIOC, MEN1, MEPCE, METTL16, MFAP5, MGA, MGAM2, MGRN1, MIA3, MIB1, MIDEAS, MIDN, MIGA1, MIMS1, MIOS, MIOX, MKI67, MLH1, MMS22L, MMUT, MN1, MOV10, MPHOSPH8, MPP4, MROH1, MRPL10, MRTFA, MSH3, MSR1, MT-ND2, MTCL2, MTERF4, MTMR14, MTMR3, MTOR, MTR, MTREX, MTUS1, MUC5B, MUC6, MXD1, MYCBP2, MYEF2, MYH1, MYH11, MYH13, MYH14, MYH15, MYH3, MYH7B, MYLK, MYO15A, MYO3B, MYO5B, MYRFL, MYRIP, MYT1L, N4BP2, NAALAD2, NACAD, NAP1L4, NAPEPLD, NAV2, NBAS, NBEA, NBEAL1, NCAPD2, NCKAP5L, NCOA3, NCOA6, NCOA7, NEB, NEDD1, NEDD4L, NEFM, NEK1, NEK11, NEK4, NEO1, NF1, NFAT5, NFXL1, NHS, NHSL1, NID2, NIPBL, NKTR, NME8, NOC3L, NOL4L, NOL6, NOTCH1, NOX1, NOX5, NPAS3, NPAT, NR2F1, NR3C1, NSD1, NSG1, NSUN2, NTNG1, NTRK2, NUFIP2, NUP155, NUP214, NUP42, NWD1, NYAP1, ODF2, OGA, OGDH, OR4D1, OR6A2, ORC6, OSBPL5, OSBPL6, OSMR, OTOF, OTOGL, OTUD4, OTUD7B, OXSM, OXSR1, P2RX5, PABPN1, PACS1, PAK3, PAK6, PALLD, PALM2AKAP2, PALM3, PALMD, PARP2, PATJ, PAWR, PAX1, PAXBP1, PAXIP1, PBDC1, PBRM1, PCBP1, PCDH1, PCDH15, PCDHB15, PCDHGB6, PCDHGC4, PCLO, PCM1, PCNT, PCNX3, PCOLCE2, PCSK7, PCSK9, PDCD11, PDCL, PDGFRA, PDGFRB, PDHA1, PDIA2, PDS5A, PDS5B, PDZK1, PER2, PERM1, PES1, PEX1, PEX5L, PFKL, PFKM, PFN1, PFN2, PGAP1, PGAP3, PGLYRP1, PGM2, PGM2L1, PHB1, PHF3, PHF8, PHKA1, PHKA2, PHKB, PHLDB2, PHLPP1, PI4KA, PIK3CB, PIKFYVE, PIP4K2B, PITPNM1, PITPNM3, PITX3, PKN1, PKP3, PLA2G1B, PLA2G6, PLAA, PLCB2, PLCD3, PLCE1, PLCG1, PLCL1, PLCL2, PLCXD2, PLEC, PLIN4, PLPP1, PLXNA4, PLXNB2, PLXND1, PMFBP1, PMS1, PNLIP, POLD1, POLI, POLR2D, POSTN, PPARGC1A, PPARGC1B, PPFIA1, PPFIA2, PPFIA3, PPFIBP1, PPIP5K1, PPM1E, PPP1R12B, PPP1R21, PPP1R9A, PPP2R3A, PPP3CB, PPP4R1, PPP4R3B, PPRC1, PPTC7, PRAG1, PRDM1, PREX1, PREX2, PRICKLE2, PRKD2, PRKDC, PRKG2, PRNP, PROM2, PRPF18, PRR12, PRR33, PRRC2A, PRRC2B, PRRC2C, PRSS21, PRSS27, PRX, PSMD1, PTCD3, PTCH1, PTCHD1, PTGR3, PTMA, PTPDC1, PTPN11, PTPRM, PTPRQ, PTPRS, PTPRU, PTPRZ1, PUM2, PWP1, PWWP3B, PXDN, QRICH2, R3HDM2, RAB11FIP5, RAB23, RAB3GAP2, RAB40C, RAB44, RAD51AP2, RAG2, RAI1, RANBP2, RAPGEF1, RAPGEF5, RAPH1, RARS1, RASAL3, RASEF, RASGRF2, RASIP1, RB1CC1, RBAK, RBBP6, RBL1, RBM15, RBM39, RBM41, RC3H1, RC3H2, RECQL5, REEP3, RELL1, RELN, RESF1, REST, RETSAT, REV1, REXO1, RGL1, RICTOR, RIF1, RIMKLA, RIMS1, RINT1, RIPK3, RLF, RNF213, RO60, ROBO1, ROBO2, ROMO1, ROR2, RPE65, RPGR, RPLP2, RPS6KA6, RPS6KC1, RRBP1, RREB1, RRP12, RSF1, RTF1, RUSC1, RWDD2B, RXRA, RYR1, RYR3, SACK1B, SALL2, SALL3, SAMD15, SAMD4B, SAMD9, SASH3, SAXO4, SBF2, SCAF11, SCAPER, SCARF2, SCG2, SCIN, SCN1A, SCN2A, SCN3A, SCN4A, SCN7A, SCN8A, SDK2, SEC24B, SEMA3B, SEMA3C, SEMA3D, SEMA3E, SEMA4G, SEMA6A, SENP2, SENP5, SEPSECS, SESN2, SETD1B, SETD6, SETD9, SETDB1, SETX, SF3A2, SF3B2, SF3B3, SFMBT2, SGO2, SGPP2, SHCBP1L, SHE, SHLD2, SHROOM2, SHROOM4, SIGLEC1, SIPA1L1, SIPA1L2, SIPA1L3, SLAMF1, SLC12A2, SLC1A5, SLC24A1, SLC29A2, SLC2A10, SLC39A13, SLC5A7, SLCO3A1, SLF2, SMARCA2, SMARCC2, SMC1A, SMC4, SMC5, SMG1, SNED1, SNX13, SNX16, SOCS5, SON, SORBS2, SORT1, SOX6, SPAG17, SPATA21, SPEF2, SPEM3, SPESP1, SPINT1, SPTB, SPTBN1, SPTBN4, SPTBN5, SQOR, SRCIN1, SRGAP1, SRGAP2, SRGAP3, SRPK3, SRRM2, SRRM3, SRRT, ST14, ST3GAL4, STAB2, STAG2, STAG3, STARD9, STAT1, STEAP3, STIL, STIM2, STK31, STPG1, STXBP5, STXBP5L, SUDS3, SUFU, SUGP1, SUGP2, SULT6B1, SUPT16H, SUPT6H, SUSD5, SVEP1, SVIL, SYCP2, SYDE2, SYK, SYN1, SYNE2, SYNJ1, SYNPO, SYNRG, SYTL2, TACC2, TADA2A, TAF3, TAF4, TAF6L, TARS3, TASOR, TASOR2, TAX1BP1, TBC1D17, TBC1D22B, TBC1D31, TBC1D5, TBC1D8B, TBCD, TBX1, TCEA2, TCERG1, TCF20, TCP11L1, TEKT2, TENM1, TENM2, TENM4, TET1, TET2, TEX11, TEX13B, TEX15, TEX2, TEX264, TG, TGM3, TGS1, THBS1, THOC2, THRB, TIAM2, TJP3, TLE3, TLL2, TLN1, TLN2, TLR6, TLR8, TMEM131, TMEM131L, TMEM132A, TMEM151B, TMEM209, TMPRSS11A, TNIK, TNIP1, TNKS, TNNC1, TNRC6A, TNRC6B, TNRC6C, TNS2, TOGARAM1, TOP2B, TOP3B, TOPAZ1, TP53BP1, TP73, TPR, TRDMT1, TRIM3, TRIM55, TRIO, TRIP11, TRMT1L, TRPM7, TRPV1, TRRAP, TSEN15, TSEN2, TSHZ2, TSNARE1, TSNAXIP1, TSPAN2, TSPOAP1, TTBK1, TTC39C, TTK, TTLL10, TTLL6, TUT4, TUT7, TXN, U2AF2, U2SURP, UBAP2, UBE2E3, UBE2O, UBQLN1, UBR1, UBXN11, ULK4, UNC13C, UNC80, UNCX, USF3, USH2A, USP1, USP14, USP24, USP25, USP32, USP34, USP37, USP7, USP9X, UTP15, UTP6, UTRN, VASP, VAT1L, VAV1, VCAN, VILL, VIM, VPS11, VPS13B, VPS13D, VPS18, VPS37D, VPS39, VPS41, VPS54, VWA3B, VWA5B1, VWA7, VWA8, VWF, WASHC5, WBP11, WDFY3, WDR11, WDR33, WDR48, WDR62, WDR7, WDR72, WDR74, WDR81, WNK1, WNK2, WNK3, WRN, WWC1, WWC3, XIRP2, XPO5, YARS1, YWHAE, YWHAG, ZBTB10, ZBTB14, ZBTB21, ZBTB46, ZC3H13, ZC3H3, ZC3H6, ZCWPW1, ZEB1, ZEB2, ZFAND4, ZFAT, ZFC3H1, ZFHX2, ZFHX3, ZFHX4, ZFP14, ZFP2, ZFX, ZFYVE26, ZFYVE28, ZFYVE9, ZMAT1, ZMYM2, ZMYM5, ZMYND8, ZNF142, ZNF148, ZNF213, ZNF234, ZNF236, ZNF280C, ZNF282, ZNF292, ZNF318, ZNF33B, ZNF408, ZNF461, ZNF469, ZNF503, ZNF518B, ZNF532, ZNF567, ZNF594, ZNF598, ZNF608, ZNF644, ZNF646, ZNF648, ZNF654, ZNF687, ZNF697, ZNF710, ZNF713, ZNF768, ZNF800, ZNFX1, ZNRF3, ZSCAN12, ZSCAN30, ZSWIM6, ZSWIM8
Column: pone.0218374.s002.xlsx-Methylated_trypsin-Gene_Name

Genes (593): ABCB1, ABTB3, ACAP2, ACTG2, ACTN3, ACVR1B, ADAM21, ADAMTS18, ADAMTSL4, ADARB1, ADGRV1, AFF1, AGAP1, AGRN, AHNAK, AHRR, AKAP12, AKAP13, AKAP9, ALPK2, ALPK3, ANKIB1, ANKRD10, ANKRD11, ANKRD12, ANKRD22, ANKRD24, ANKRD27, ANXA4, AOX1, AP2M1, APC2, APOB, ARFGEF2, ARFIP1, ARHGAP12, ARHGAP31, ARHGEF11, ARHGEF38, ARID1B, ARL13B, ARMH2, ASH1L, ATAD2, ATAD2B, ATAD5, ATL2, ATM, ATP1A1, ATP2B2, ATR, ATRX, BAZ1A, BAZ2B, BCL11A, BCL9, BICC1, BLTP1, BLTP2, BLVRA, BOD1L1, BRCA1, BRD1, BRPF3, BRWD3, BUD13, C4BPA, C6orf132, CACNA1B, CACNA1G, CACNB1, CAD, CAMSAP2, CAND2, CASP9, CAST, CBX2, CC2D1A, CC2D2A, CCDC120, CCDC14, CCDC166, CCDC18, CCDC57, CDC42BPA, CDC42BPG, CDH23, CDK11B, CDKL2, CEBPZ, CELSR3, CEP290, CEP350, CEP97, CERS1, CFB, CFP, CGNL1, CHD1, CHD7, CHL1, CHRNB2, CIAO3, CLASP2, CLEC2B, CLEC4E, CLTC, CMYA5, CNTN3, COL16A1, COL6A5, COL6A6, COL7A1, CPAP, CPB1, CPNE1, CPNE4, CPSF6, CPZ, CREBBP, CREBRF, CRISP3, CRYBB2, CSMD1, CTCF, CTTNBP2, CUX1, CXorf65, DAB2, DBT, DCAF1, DCAF5, DCLRE1B, DDX23, DEAF1, DENND4A, DENND5B, DHX38, DIAPH2, DLG5, DLGAP1, DMRT1, DMXL1, DNAH10, DNAH17, DNAH3, DNAH5, DNAH7, DNAH8, DNAH9, DNAJA1, DNAJC13, DNMT3B, DOCK1, DOCK9, DPP9, DSG1, DSP, DST, DYNC1H1, EHMT1, EIF3M, EIF4G3, EML5, EPG5, EPHA1, EPPK1, EPSTI1, ESF1, ESS2, ESYT3, ETV5, EYA4, EZR, FAM135A, FAM193A, FAM221B, FAM234B, FAT1, FBXL12, FBXO34, FCGBP, FES, FGF16, FLNA, FLNB, FNBP1L, FOXO1, FRAS1, FSIP2, FXR2, GALNT10, GALNT3, GAREM1, GARRE1, GAS2L3, GBE1, GFPT1, GHITM, GIGYF2, GLE1, GNPTAB, GOLGA4, GOLIM4, GON4L, GPCPD1, GPR179, GPSM2, GRIA1, GRIPAP1, HDC, HECTD4, HECW1, HERC1, HIPK3, HIVEP1, HMX2, HPN, HSPA9, HYDIN, IFT81, IGF1R, IGHMBP2, IGSF10, IGSF9B, IKBKB, IL10, IL12RB2, INSR, INTS13, INTS6L, IQGAP1, IRF5, ITGA3, JAK1, JCAD, KANSL3, KIAA0586, KIAA1210, KIAA1217, KIAA2012, KIDINS220, KIF15, KIF1C, KIF2B, KLHL11, KLHL12, KLK4, KLK5, KMT2D, KRT1, KRT10, KRT14, KRT18, KRT2, KRT28, KRT3, KRT35, KRT5, KRT71, KRT72, KRT75, KRT77, KRT79, KRT8, KRT85, L2HGDH, LAMA4, LBH, LDB1, LGR5, LIMCH1, LIN52, LLGL1, LRGUK, LRP2, LRP5, LRP8, LRRN1, LTBP2, LY75, LYST, MACF1, MAML1, MAMLD1, MAN2A1, MAP2, MAP3K14, MAP4K4, MAP7D3, MCC, MDC1, MDN1, MGAT5, MIOS, MITF, MKI67, MLLT6, MLXIPL, MMUT, MOV10L1, MS4A14, MTCL1, MTCL2, MTHFR, MTOR, MTREX, MYH1, MYH15, MYH3, MYO16, MYOF, MYRIP, MYT1L, N4BP2, NADK, NAV2, NAV3, NBEA, NEB, NEK8, NETO1, NEU1, NFRKB, NHERF2, NHSL1, NID2, NIPBL, NLGN1, NME9, NOL4L, NOTCH3, NPAT, NR5A1, NSD3, NT5C3B, NUDT12, NUP153, NUP155, NXN, NYNRIN, OBSL1, OFD1, OGDHL, OGT, OSBPL3, OTOF, OTUD7B, PALB2, PALMD, PATJ, PCARE, PCDH1, PCDH9, PCDHA11, PDCD11, PDE6C, PDGFRB, PDS5A, PDS5B, PDZRN3, PER1, PEX19, PFKL, PHF10, PHF3, PHLDB1, PITPNM3, PIWIL1, PLA2G4B, PLAG1, PLB1, PLCL1, PLEC, PLEKHA6, PLEKHG1, PLIN4, PLOD3, PLPPR3, PLXNA4, PLXNB2, PNKD, PNPLA7, POF1B, POLA1, POLI, POLQ, POU4F2, PPHLN1, PPP1R12A, PPP4R4, PPRC1, PRDM15, PRKD1, PRKD2, PRKDC, PRKG2, PROC, PRORP, PRPH, PRR14L, PSMD13, PSME4, PSMG2, PSTPIP1, PTCD3, PTMA, PTPRQ, PTPRS, PTPRU, PUS7L, PYGM, QKI, QRICH2, RAB44, RAD54L2, RADIL, RAE1, RALGPS2, RANBP17, RANBP2, RAPH1, RASAL3, RBM48, RBP3, RCHY1, RCOR1, RELCH, RELL1, RGS1, RIMS1, ROMO1, RPS6KA6, RYR1, RYR2, RYR3, SACK1B, SACK1C, SAMD11, SAMD9, SAT1, SBSN, SCARF2, SCG3, SCN3A, SECISBP2L, SETX, SF3A2, SF3B1, SFSWAP, SGIP1, SH3RF3, SH3TC2, SHC1, SHROOM2, SI, SIRT4, SLC12A3, SLC32A1, SLC4A8, SLC6A11, SLFN14, SLITRK3, SLU7, SLX4, SMAD5, SMARCA4, SMC6, SMG1, SMG7, SMPD3, SNRK, SNX13, SNX29, SORCS2, SOX6, SPATA21, SPATA31H1, SPEM3, SPHKAP, SPMIP5, SPRTN, SPTB, SPZ1, SRCAP, SRRM2, SRSF9, STAG1, STK36, STK40, STXBP5, SVEP1, SVIL, SYBU, SYDE2, SYNCRIP, SYNE2, TAF3, TANC2, TAS2R3, TAS2R40, TBC1D12, TBC1D8B, TBX1, TBX10, TCP11L1, TDRD7, TENM4, TET2, TEX13B, TEX14, TF, TFIP11, TFR2, TIAM2, TICRR, TLL1, TLR4, TMPRSS11A, TMPRSS11B, TMPRSS15, TNIK, TNNC1, TOGARAM1, TOP2A, TOP2B, TOR2A, TP53BP1, TPR, TRIM55, TRIO, TRIP12, TRMT1L, TRPM7, TRRAP, TSEN2, TTC7B, TYRO3, U2AF2, UBR2, UBR4, UIMC1, UNC13B, UNC80, URB2, USP22, USP32, USP34, USP44, USP8, UTP14A, UTRN, VCP, VEPH1, VIL1, VLDLR, VPS13D, VWA8, WDR81, XPO5, XPO6, XRCC1, ZBP1, ZBTB14, ZC3H6, ZC3H7B, ZDBF2, ZFC3H1, ZFHX2, ZFHX3, ZFHX4, ZFX, ZFYVE16, ZFYVE26, ZFYVE9, ZIC5, ZKSCAN2, ZMYM2, ZNF292, ZNF318, ZNF326, ZNF34, ZNF41, ZNF423, ZNF462, ZNF710, ZNF74, ZNF827, ZSWIM2, ZSWIM5, ZSWIM8, ZZEF1, ZZZ3
Column: pone.0218374.s002.xlsx-PSG-Gene_Name

Paper: PMC6597055
